Paper: PMC11758579
Gene lists read by software from the paper's tables and supplementary files (Rummagene). Names were converted to human gene symbols, whatever the organism studied; row order is not kept.

Column: mmc15.docx-4-gene
Genes (7): CD27, CD79A, IL2RG, JCHAIN, PIM2, POU2AF1, TNFRSF17

Column: mmc15.docx-7-Gene
Genes (11): CD27, CD79A, CXCL8, IGL, IL2RG, JCHAIN, LAX1, NTN3, PIM2, POU2AF1, TNFRSF17
